Source: Rummagene, which extracts columns of genes from supplementary tables. Genes are given as human symbols even where the study used another organism, and not in the table's order.

Genes (111): SORBS1, PTPRJ, EPS8L2, UBE2H, GSN, ACSS1, SERPINB1, SYP, NHSL3, SLC7A8, TRIM38, GOLGB1, AIG1, BTN3A1, NPTXR, ERBB3, ADAMTSL4, BAIAP3, HELZ2, PLEKHH2, SPTAN1, VGLL4, KRT19, H2BC5, RPL13A, MUC3A, PTPRU, B4GALNT4, NES, EGLN1, FN1, SELENOP, SERPINB9, EEF2, PALM, HBE1, GOLGA5, COX6B2, HEPACAM2, ATP8B3, BTG1, AQP1, BMP2K, DCP2, CCDC116, PABIR3, DIPK1C, H2AC25, TUBB2B, EGFL7, CREG1, CD164, OBSL1, VIL1, PGGHG, EEF1A2, PTPRF, DNHD1, RALGAPA2, TST, ANO9, LAMTOR2, ATF7IP2, SEMA6C, OSGIN1, TMEM145, PRSS8, RALBP1, H3C10, CTSF, FBXL16, FZD4, VIM, TRANK1, EIF4A2, PLIN2, DMXL2, CCDC88B, RNF213, FAM8A1, PYGL, MARCHF3, KDELR3, TCAF2, MKNK2, TGM2, ESRRB, RPL41, RPL29, MPI, TMT1A, CORO6, ABCA2, PLEKHH1, MROH1, TUBB4A, NARF, GLUL, SORD, ASIC1, AQP10, IGBP1, CUL7, MKRN1, C3, SLC16A3, H2BC15, C1orf116, NFATC4, RHD, MLXIPL
Column: 41419_2021_4169_MOESM13_ESM.xlsx-Sheet1-Table_S1A_Differentially_expressed_genes_in_shMETTL3_vs_shSCR_K562_cells
Caption: downregulated and 133 genes significantly upregulated in shMETTL3 vs shSCR (Fig. 4A, Supplemental Table **S1**)  Supplemental Table 1A

Genes (112): PTPRJ, C3, FZD4, ESRRB, COX6B2, H2AC25, SERPINB9, H2BC15, H2BC5, NHSL3, AIG1, VIL1, TRANK1, MT-ND6, VGLL4, UBE2H, PYGL, SORD, SLC16A3, RHD, TMT1A, MPI, TCAF2, CCDC116, NARF, ABCA2, MKNK2, TST, ANO9, H3C10, NES, B4GALNT4, DCP2, CCDC88B, EGLN1, SORBS1, SPTAN1, BMP2K, TGM2, NFATC4, SELENOP, CTSF, AQP10, EEF1A2, DIPK1C, TUBB2B, TRIM38, FN1, OSGIN1, DNHD1, ERBB3, MARCHF3, ATP8B3, BTG1, TMEM145, GSN, PABIR3, PLEKHH2, PGGHG, FBXL16, ASIC1, EPS8L2, ACSS1, RPL41, EEF2, HELZ2, EIF4A2, CUL7, NPTXR, MUC3A, KDELR3, CD164, OBSL1, EGFL7, PLEKHH1, IGBP1, FAM8A1, HBE1, RPL29, ATF7IP2, RALBP1, GLUL, BTN3A1, C1orf116, CORO6, GOLGB1, BAIAP3, PTPRF, MROH1, PALM, SERPINB1, GOLGA5, PLIN2, MLXIPL, RNF213, RPL13A, LAMTOR2, SLC7A8, DMXL2, PTPRU, CREG1, ADAMTSL4, AQP1, PRSS8, VIM, TUBB4A, RALGAPA2, KRT19, SEMA6C, MKRN1, HEPACAM2, SYP
Column: 41419_2021_4169_MOESM13_ESM.xlsx-Sheet1-Unnamed_4
Caption: downregulated and 133 genes significantly upregulated in shMETTL3 vs shSCR (Fig. 4A, Supplemental Table **S1**)  Supplemental Table 1A

Genes (1436): TMEM214, NMRAL1, AVIL, C1orf174, PCF11, RPS14, RNF168, SLC1A5, HBE1, PHF3, ARPC3, MUTYH, TTC1, SNRPG, ATP5MF, SYMPK, TRIM41, STRADA, SLC6A4, LTBP3, PSMA1, HEATR9, PHF14, JMJD6, ZNF513, KIAA1191, YWHAE, SERBP1, CALR, NSD2, CAMSAP1, CNST, PRR13, SURF6, NTRK1, EIF3B, SYBU, HEXIM1, CCNA2, CXXC5, COA7, SAE1, NKTR, JUN, SRSF9, RPL36, PPP1R14B, NDUFB8, CD63, BMI1, AKAP8L, CDCA2, TRIM52, ZNF761, B3GALT4, TMSB4X, AURKAIP1, EIF3G, KDM4B, NRDC, MKRN1, DDHD2, ABTB1, CTSL, IL10, IRF5, DDRGK1, DDX55, GPBP1L1, PRDX1, SRP9, TNRC18, NEU3, RPS28, TOR3A, MYL12A, H3-3B, HOXB6, SFT2D3, MAPK6, PNLDC1, CTDSP2, PRCC, TRIM28, EIF3J, AAR2, CREBZF, CPEB4, FECH, PPP1CC, SET, SLC35E1, UBA1, LIMS1, XBP1, GLUL, ADAR, PRRC2B, CDH23, MPP1, MYG1, BTBD2, SH2B1, TFAM, SH3BGRL3, SELPLG, KGD4, PRRC2C, OSBPL9, IRF2BP2, POLR2A, SMC4, MMADHC, H2BC5, GSE1, BGLAP, RRP36, CHORDC1, MYL12B, ZC3H18, LMNA, MRPL32, ZNF385A, ENOSF1, CRKL, DDX21, SRP68, RAP2B, RPL19, RXRB, TCFL5, PAICS, FLOT2, SKP1, ARL6IP4, BZW1, CBS, PCBP2, TMA7, NPM1, HMGB2, PAK6, TPM3, EIF4G2, CARD8, CDK11A, ADCY7, IMP3, ZNF768, NAP1L1, MRPL16, CLTA, PPP1R18, RPS10, DSE, TIMM17A, HNRNPM, TMEM11, RPS7, GFM2, CCNL2, TADA3, CBX4, CHTF8, PMCH, GFOD2, ZFTA, PTP4A1, SH2D4B, PTRH2, DAPK3, TOP1, PGBD1, NCAPG, DDX1, EIF3CL, G3BP1, RPUSD1, KPNA6, PLEKHA4, GRHPR, H3C10, ZMYND8, TRIM27, KIF13A, SUPT7L, RPS27, GPANK1, ALPK3, MMP14, PIM1, EIF4B, CAVIN2, KRABD2, GCNA, SMC3, UFM1, BRD9, ZBTB7B, KARS1, PITPNA, CDK11B, SPTB, FTSJ3, RDX, SF1, CBX8, KCNJ14, PSMC3, TCERG1, PGRMC2, RBBP4, TBL2, MRTO4, NOB1, DGCR8, ALDOA, PCBP1, NBL1, MYBBP1A, RBM15B, CHD4, PRPF38B, C22orf23, SUMO2, EDF1, SDHAF3, DR1, PTP4A2, OSCP1, FBL, TCHP, UBE2L3, SURF2, GGCT, KIF22, ANXA1, STMP1, RPS15, NTAN1, BRD2, MED10, UPF3A, KIF5B, COX6A1, FTH1, UBXN6, MATR3, HMGA1, SIRT3, PSMC1, CLSPN, NSUN2, PTPN18, SAMD14, THAP3, COIL, NCOA5, LEAP2, NDUFA5, EIF1, NRBF2, POGK, CASZ1, DDX42, UTP3, UBE2H, SLC25A37, GALNT5, ATXN2L, BRMS1, NUP133, CDC25C, WAPL, C6orf47, LBHD1, NOLC1, ACTG1, MYO18B, HSP90AB1, MRPS22, JMJD1C, C1orf122, MIIP, PSMC2, ABCC1, PDCD6IP, TMEM263, ITGB1, SOD1, MTDH, LONP1, FH, BTG2, KRT15, CSKMT, PRPF31, TIMELESS, CDKL2, RPL41, SUPT16H, SQLE, H1-2, ATP6V1G1, P4HB, PGAM1, KDM3B, SLC9D1, PSIP1, CDK12, COLGALT1, HSPB1, BST2, DIP2A, UBE3A, PDCD5, TAF1C, SCAF4, SMIM30, NR1H2, EIF5A, TRUB2, PDIA4, ATP6V1E1, SAFB2, TRIR, ZNHIT6, PARL, PSMA3, RBM3, ADD1, UBL4A, RPLP1, CENPT, TPM2, SLC25A10, FGFR3, CDK9, HMG20B, RNF40, YARS1, NANOS1, KCNH2, NCKAP5L, NOP53, PABPC1L, CCDC28B, HYOU1, GTF2A2, CDK10, WDR6, ERICH1, EIF1AD, RRM1, LDB1, DCLRE1B, PPIA, ARL8A, FNBP4, DNAJC7, HTATSF1, DNAJC21, JUND, CFAP73, CCDC8, MICALL1, INPPL1, BMS1, SUPT5H, ANK1, CEP104, CARS1, ARHGAP4, CPSF7, EFTUD2, ACTR2, TXNIP, FYTTD1, DDB1, RPL6, ADNP, LRRFIP1, RPL11, CPNE1, POLR2D, TIMM44, RHAG, ERP29, SSBP1, GLRX3, CEP192, UQCRB, DQX1, ZDHHC7, GPR151, NCF2, FAM184A, CHERP, DLGAP5, MCM6, PNKD, FBXO10, MBD6, AGPAT3, DVL2, TRIAP1, CSTF2T, BBS4, DNAJB6, H4C5, FAM8A1, SPC25, MCM7, CCT8, OPN1SW, ARIH2, SNRNP200, ACAP3, DYNC2I1, NSFL1C, LRFN4, ZBTB7A, RERE, TOMM22, APOL1, SERINC4, IER5L, TBC1D9B, EML6, PNN, PRKACA, CRCP, BRD8, TSC22D1, KDF1, PABPC4, NAA40, CTDSPL2, HOXB9, SUV39H2, EIF4G1, GSPT1, LIG1, STARD10, SGTA, HOXB4, HNRNPK, USP10, VHLL, DHX16, MDK, ABT1, RAD23B, FAM32A, H2AZ1, NCBP2AS2, LYL1, ZBTB17, C6orf62, AHNAK, KEAP1, PP2D1, UBTF, CDH24, HSPA1B, NUDT4, FBH1, MORF4L1, STAU1, SMARCE1, SYF2, RPL10A, SF3A3, COPS2, THUMPD3, HMGB3, GNPAT, G3BP2, ARHGAP22, GMNN, HPS6, TMX4, FRAT2, USP47, ANKRD12, TBATA, ENO1, PIEZO1, EPB41L2, TOR1A, DYNC1I2, FERMT3, RPF2, PAXBP1, GPX1, SYNC, BTNL9, MYLK2, PRMT6, STK11, NUMA1, CFAP298, AK2, E2F4, POLR3GL, MTMR1, ZNF622, YTHDF2, PALM3, SYNJ2, ACTN1, CCT5, INCENP, TMEM203, GAS2L1, TAGLN2, PRC1, HNRNPA0, PDIA6, ITGB4, UTP14A, UBE2V1, SNRNP25, AMH, DDX6, SNU13, SESN2, GOLGA8B, DRAP1, SUOX, MRPL30, ANKRD61, RPS4X, ORC1, H4C9, ZNF207, CORT, SDHAF1, QRFP, FBXO41, DHCR24, P2RY11, ZNF644, FOXK2, HP1BP3, BET1L, MDC1, TSSK2, MKI67, SEC61B, DUS3L, RIT1, UQCRH, HLCS, CSNK1G2, PTMA, EHMT1, CHCHD4, WDR24, RBM17, VAMP8, C1orf216, TMEM45A, AEN, WDR46, IFT54, NCOA4, OSBP, BBLN, FKBP11, SCG5, CYBC1, KLHL11, QTMAN, DNMT1, SRSF1, ZFR, AKAP5, SUMF2, YTHDF1, POLR2C, PLEC, MSL1, RPSA2, GART, TP53BP2, DNAJC2, MACO1, SDF4, PRDM1, SNAPC5, TARDBP, DDX39A, FANCE, H1-6, SRPK1, EPB41, RRH, EIF2S3, PBXIP1, KLHDC9, POLR1D, PRP4K, PRAME, ITGB1BP2, PSMG1, KDM1B, TMEM242, LHPP, IQCK, PSMD2, RPS23, CHMP4A, EXOC3, ANKLE2, MAPRE1, NIM1K, EEF1A2, ACIN1, ELOA, NARS1, SRP19, SLC4A1AP, TAF13, CHMP4B, LYSMD3, NDUFB10, EPHX3, RRS1, DYNLL2, DNAJB14, C16orf46, TFRC, MTIF2, NKRF, CYREN, ATP5F1B, MRPS18C, EPRS1, HMGN1, ASH1L, ACBD3, TIMM8B, RBM15, DYNLL1, TBKBP1, GAREM2, SLFN14, HNRNPCL3, TIMM13, FTL, CUL1, CMBL, LYRM2, ZNF212, WTIP, EIF2S2, CHAF1A, CENPU, USP6NL, IFT122, EIF5AL1, PDF, SOCS2, PXT1, EZR, UBALD2, CD59, BCR, GABPA, CIAO1, ISG20L2, PSMA2, TNRC6A, CHCHD2, CASKIN1, KLHL21, UBE2M, FLNC, VARS1, BSCL2, FAM131A, PQBP1, IER5, WNT16, WDR55, JARID2, COL9A3, MRPL51, TIGD5, HADHA, TRIM25, RRP8, CLEC2D, ANAPC10, TIAM2, SPCS3, NR2E1, RSPRY1, C9orf43, SACK1H, FUBP1, PSMD4, PHRF1, DDX24, CDYL, SNAP29, PTGES3, MRPS25, SFPQ, BCDIN3D, CACNG3, CBX3, MOV10, TBC1D10A, RPRD2, H2AC11, NFE2, GNAS, LMTK3, HIC2, EDC4, AFF4, RPL29, HMGN2, MACROH2A1, HDGFL2, MYB, CHAMP1, IARS1, PHF6, DDX47, NOC2L, CD74, HSPA8, RANBP1, TWNK, SUPT6H, CREB3, GADD45GIP1, HSD17B8, ARCN1, GAR1, NCLN, SERPINB6, SRPK2, EXOSC6, VBP1, IMPDH2, DAGLB, MAPK8IP3, TARS1, ZC3H4, FAXDC2, RAB35, RPS19, NDUFC1, HDAC1, ASH2L, ATP5MG, YOD1, HCCS, SLC25A17, NAT10, PAF1, ZWINT, VCP, NHP2, CCDC157, FAM133B, FUS, C19orf53, HYPK, SRSF6, CEP57, GPATCH3, HNRNPR, DBN1, RPS5, SYCP3, NUSAP1, CEP68, EZH2, PNMA1, STMN1, PSMC3IP, RNF167, SRSF11, UBE2T, PBDC1, TGFB1, AJM1, MCL1, DDX41, MTREX, LDHA, PMPCB, SCML4, KHDRBS1, HNRNPA3, BUD31, ZNF691, NDUFS6, DAP, SLIRP, VPS4A, RBM6, LOC728743, ALDH1A2, TPI1, ATP5IF1, PSEN1, ALYREF, PTMS, ZNF296, ARPC5L, CALHM2, SF3B5, CTCFL, ARPC5, ABCF1, MAT2A, MAP1A, SAPCD2, ADAM22, ATXN7L3, MPHOSPH10, RPS16, LYAR, CCDC82, EWSR1, RNF208, ZC3H13, SEL1L3, RHOBTB3, GZMM, MTSS2, IK, XPO1, SNRPD2, PCM1, TK1, MAP1S, TUBB, MLH1, DDA1, XRCC2, EXOSC10, DHX34, MCM3, SGMS1, SLC7A8, HNRNPDL, SLTM, GALNT2, NUP210, TDP1, TCF3, AP2M1, PPDPF, CALU, RSRC2, CCDC71L, PPP1R8, SMARCC1, ABCF2, TXNRD1, CHRNB2, TAF15, RPS25, TMED9, PABPC1, MED15, MTERF4, ACTN4, PHLDA1, PCMT1, DCAF8, UBE2G2, ERMAP, APEX1, HNRNPA1, UBE2Q1, TMUB1, RABL6, RNF26, USF2, SART1, CERS2, CALM3, ZCCHC3, BCAN, USP7, NDUFA1, WDR3, MRPS26, MAD1L1, APLP2, SLC75A1, CFAP141, NARF, EIF2B4, NAXE, MRPL49, HNRNPD, CTNNB1, ALDOC, GLE1, LTBR, TOP2A, PTDSS1, PFDN6, DEDD2, SUDS3, PDZD2, SH3BGRL, KMT5C, GATD3, HNRNPA2B1, PSMC4, DDX3X, RB1CC1, CCNK, RCC2, GRPEL1, NUP210L, MTIF3, SNRNP70, LSM14A, RNPS1, CNBP, RPL38, OGA, CSE1L, CHD2, RAD1, SRRM1, SSB, CALCOCO2, CLIP1, FXR1, RPS8, FKBP4, ARHGAP21, AGAP3, MRPL28, RPL37A, GABRR2, HSD11B1L, HERC2, RPS15A, TXLNA, BCOR, PKD1, RNASEH1, RASL10A, LAS1L, SPPL2B, ZBTB14, SEM1, NADK, FOXO4, RBM4, PHF8, CUEDC2, INO80B, MYO18A, ASF1A, MCM2, ATP5MC3, TBC1D10B, H1-4, HMBS, ATXN7L3B, PSME3, USP8, IFITM1, BAG6, RPL35A, POLR3H, RPL9, RPL31, APBA2, ABL1, CENPB, TLE5, RPS21, TMEM14C, NDUFB9, RAB1B, PRR12, DIAPH1, SNX14, USP1, NOP14, GADD45A, SSBP3, ATP2A1, USP36, SIRAL2, MTHFD1, SPTAN1, BCLAF1, NACA, GATAD2A, NAA50, SUB1, SRSF7, SEC63, RPL35, LARP1, RPL32, NR2F2, HNRNPH1, SYNCRIP, YY1, PSMD6, RAPGEFL1, GTF3C6, METTL2B, RSBN1, HSPD1, NAE1, POLR3E, GOLGA2, MRPL58, CHCHD1, CKAP2, VAMP3, HSPB9, RPL28, CTSC, MARCKSL1, BECN1, ATAD3B, GTPBP2, FIP1L1, TCF7, DDX46, SUPT4H1, PPP4C, UPF1, BLTP2, HAT1, NOSIP, TXLNG, ASB8, GLA, CACYBP, HUWE1, PCNT, PPP1R15A, CREG1, SCAMP3, MYBL2, CIB1, AP3D1, KIF2C, ELOB, RPL27, RPL10, METTL5, CSPG5, PMVK, CCDC12, TEDC2, IL17F, R3HCC1, DNAJA1, ST3GAL2, MYL5, UQCRHL, DDX27, SP9, MTNAP1, RPL14, SUV39H1, MPHOSPH8, LRIF1, ZNF706, MUL1, FLNA, XPC, NASP, EBP, LRP10, CIZ1, RUMY4, FKBP1A, U2AF2, PAPOLA, SLC38A2, NONO, CTTN, ATP7A, ARHGAP11A, HNRNPL, CTR9, MCM10, ANP32B, PPIL2, SAP18, DYNLT1, TAL1, CCNI2, NET1, IRAK1, DNALI1, CSNK1D, ANAPC2, MPZL1, ARID3B, RBMX2, NOM1, TRIM44, NUP214, PIH1D1, TNNT1, DHX9, DHX38, EEF1G, EIF3A, SRP14, GIGYF1, NIPBL, GTSF1, CEBPZ, ADAM17, PACS1, MAP7D1, FBXO5, BCAS2, MRPS18A, ANP32E, C9orf153, CSNK1G1, BAHD1, MPND, RPL7, NOL7, SON, HBP1, TATDN2, HNRNPAB, HJURP, SNRPE, RRP1B, OVCA2, GPS2, C11orf91, CDC42EP1, NOP2, MIA3, CNTF, MRPL24, RBAK-RBAKDN, SREK1, MCM3AP, ENSA, FBXW4, MFAP1, CHADL, DDX17, RAPGEF1, TUBB6, ALOX15, THAP11, RBM28, DIDO1, RPL15, TBR1, SETD2, TSLIG3A, LZIC, PBX2, ZNF830, SSU72, CCNB1, QKI, LETM1, MINK1, NUFIP2, MRPS5, RAN, TRMO, AGER, HNRNPH3, STAR, GYPC, PSPC1, CHMP1B, SPDEF, PPRC1, SLC6A8, NFE2L1, MAD2L1BP, PCP2, CARHSP1, CHPF, C21orf58, H2AX, SRRM2, NDUFV2, FAM50A, FES, PSMD7, UPF3B, LSM7, GAL, NRAS, TRIP12, CENPF, TSPAN17, NT5C, SRSF3, KIAA1143, CPLX4, CCT2, NUDC, SRPRA, SLC25A34, NUP153, ZNF777, RNF5, KIFBP, ARID1A, RHOXF2B, CLIC1, POLRMT, SMC1A, UBA2, CHD1L, HIGD2A, BRD7, HBG1, CCDC14, PDE4A, UVSSA, TMSB10, HNRNPUL1, ATAD3A, DHRS11, FXYD5, TCEA1, PDAP1, COX4I1, CANX, PA2G4, ARL6IP1, UBR4, ATP5MC2, ATP2A2, PRKRIP1, DDX5, ERF, PHAX, BRPF1, ERH, CDC42, BTF3, SCCPDH, FADD, GTF2F1, RPL24, SEC62, COG1, CACNB3, SARNP, EID1, ANXA5, RBM8A, MYL6, RAB13, SLC7A5, CDC20, ATP1A1, ELL3, MRPL14, CILP2, DAXX, SPHK1, MAN1A1, RCC1, EIF3I, HSPA5, KRT8, NCOR2, FABP3, CSDE1, DNAJC8, ZBTB22, PTTG1, YWHAH, ETS2, RPS9, TNFRSF4, UQCC6, UBXN1, RFC1, RIF1, PSMD12, HSP90AA1, PPP1R9B, EGR1, DAZAP1, NOL10, TRA2B, TBC1D2, TACC3, KTN1, BCL2L1, EHBP1L1, HHEX, TRAPPC3, HNRNPU, THAP2, CDR2, DNAJB1, AARS1, GLO1, CCDC85B, RTN3, CCDC25, TUBB4B, IRF7, ICMT, NAPRT, TRMT2A, MFSD11, PDCD2, TMEM265, SLC35E2B, ABCA7, VASP, SMPD4, MNMIP1, POLR1G, SSR2, TMEM50A, BSG, SF3B2, SH3BP1, TJP2, CABIN1, SMARCA4, LEPR, WNK1, PRPF40A, SERPINH1, PABPN1, MSH6, NTHL1, ACTL6A, GPBP1, SETD1B, NUP50, PPIG, TNS2, COX5B, DTNBP1, MAFG, CTNND1, ACP1, CHD5, CNOT12, CFL1, HNRNPUL2, RPS6, ETF1, MAN2C1, DDAH2, MEA1, ILF3, NRBP1, MESD, DNTTIP2, THAP4, CEL, USP15, C1orf35, KMT2B, AKAP1, CALM2, HMGB1, GTF2E2, ITGA1, RPS27A, PCNP, CAPNS1, PSMC5, ORAI2, SETD5, ENY2, UBAC1, ZMPSTE24, MAP4, KLF1, PSMB1, DENR, FADS3, GLYR1, C20orf173, WIPI2, TSPYL4, RNF187, SLC3A2, CDNF, RRP1, SRP72, CBFA2T3, KPNA2, SMIM24, VPS72, ZNF609, NUP85, NIPA2, NME3, SH2D5, CCNL1, USE1, TELO2, SVIP, ZC2HC1B, TAF7, RPL36A-HNRNPH2, ZRANB2, GCC1, SLC25A1, TTC23L, HSPA9, MCM4, UFSP1, YTHDC1, DNAJC14, WDR77, BYSL
Column: 41419_2021_4169_MOESM16_ESM.xlsx-shMETTL3Peaks-Unnamed_18
Caption: Supplemental Table 3

Genes (165): USP10, PNO1, PTPRC, RRP12, EIF2B3, HDGF, E2F3, BCL7B, HACD3, SOCS2, TSR1, URB2, ODC1, CCDC86, REXO4, BOP1, CMPK1, CELF2, CCT6A, AGPAT5, SOD1, KPNA4, CA1, PA2G4, CMSS1, CFL1, MYC, TRMT1, NUCLEOLIN, EBNA1BP2, HNRNPM, XPO5, MTHFD1, DPH2, EDEM3, NPM1, FGF2, TMEM164, TOMM40, DHX9, TMEM273, NOL6, UTP14A, CTPS1, HSPH1, UBA3, DHX37, POLR3G, EIF5A, RBM19, CCT2, SRM, PDSS1, IDH3A, TTC27, CHORDC1, AGL, SHOC2, SEPTIN5, DDX46, RRP9, POLR1A, PARP1, SSBP1, PUM3, RRBP1, YRDC, XRCC6, GNL2, STIP1, LYAR, GRWD1, MAN1A2, INTS6L, TCP1, EMP3, KLHL8, CAST, API5, MSN, CCNE1, SPTA1, PNPT1, STXBP5, AMMECR1, SSB, DHX33, C1QBP, WDR3, NR2F2, HMGB1, TOMM20, RAP1GDS1, FAM168B, SLC38A5, UTP15, TYMS, TAGLN2, INTS14, HEATR1, UTP20, UGP2, LIN28B, GNAQ, GEMIN5, HNRNPA1, GYPA, NOP16, ACAT2, RRP15, WDR12, PSMC2, DDX21, FARSB, MSL3, NUP188, C9orf78, GAL, TRMT61A, WDR4, PSMB6, ABCE1, DIAPH1, HNRNPH1, DYNC1LI1, NOC3L, VARS1, EIF4G2, GNL3L, LEF1, MAGI1, TSPAN17, METTL3, PRPF19, MRPL49, SLC5A6, IMP4, MYBBP1A, PTPN7, PSME3, PSMB7, POLR1G, GFM1, ELL2, MCCC2, CCT5, AQP3, PSMB2, ABCF1, HSPA8, MRPL3, DCAF13, DIMT1, PSMG1, CAT, BZW2, CSTF2, YBX1, MRTO4, PIWIL4, TGFBR1, HSP90AA1, MAK16, BAG2, DDX10
Column: 41419_2021_4169_MOESM14_ESM.xlsx-Sheet1-Table_S1B_Differentially_expressed_genes_in_shMETTL3_vs_shSCR_K562_cells
Caption: m6A-sequencing (m6A-Seq). We identified 3710 differential peaks in SCR vs shMETTL3 cells (Supplementary Tables **S2**)  Supplemental Table 1B

Genes (171): C1QBP, EIF4G2, VARS1, MSL3, DDX10, AQP3, EMP3, POLR1A, MYC, SSB, MSN, GNL2, WDR12, GFM1, SSBP1, PA2G4, SPTA1, NUCLEOLIN, PUM3, NPM1, PIWIL4, LYAR, SEPTIN5, INTS6L, EIF2B3, CMSS1, RRP12, MRTO4, CCT6A, LIN28B, RBM19, DHX37, MTHFD1, RRP9, DYNC1LI1, PSMB7, C9orf78, TTC27, GYPA, GNAQ, MYBBP1A, USP10, NUP188, SOD1, RRBP1, BAG2, EIF5A, POLR1G, UGP2, NOC3L, SHOC2, METTL3, KLHL8, GNL3L, GAL, DIMT1, MRPL3, ABCE1, CAT, FGF2, CA1, DHX9, STIP1, SOCS2, PARP1, GEMIN5, MRPL49, IDH3A, URB2, MAGI1, PSMB2, NOP16, TOMM20, HEATR1, HSPH1, HSP90AA1, CMPK1, HSPA8, HACD3, TAGLN2, HMGB1, INTS14, FARSB, UBA3, XPO5, DDX21, MT-ND4L, BOP1, DPH2, DIAPH1, RAP1GDS1, BZW2, CAST, DDX46, AGPAT5, HNRNPH1, PTPRC, TRMT1, TCP1, API5, RRP15, PNO1, NOL6, CTPS1, ELL2, TMEM273, EDEM3, HDGF, SLC5A6, UTP14A, HNRNPA1, MT-CO3, CCT2, DHX33, KPNA4, NR2F2, XRCC6, YBX1, YRDC, CCT5, BCL7B, TMEM164, TSPAN17, STXBP5, POLR3G, GRWD1, MAK16, CFL1, MCCC2, TOMM40, PDSS1, DCAF13, TRMT61A, IMP4, MAN1A2, PSMG1, UTP15, TYMS, HNRNPM, WDR4, TGFBR1, CSTF2, CCNE1, MT-ATP6, WDR3, FAM168B, SRM, ACAT2, SLC38A5, PSMC2, AGL, PNPT1, AMMECR1, CELF2, ODC1, TBCE, MT-ATP8, UTP20, LEF1, MT-ND4, EBNA1BP2, PRPF19, PTPN7, REXO4, PSME3, E2F3, TSR1, CHORDC1, ABCF1, CCDC86, PSMB6
Column: 41419_2021_4169_MOESM14_ESM.xlsx-Sheet1-Unnamed_4
Caption: m6A-sequencing (m6A-Seq). We identified 3710 differential peaks in SCR vs shMETTL3 cells (Supplementary Tables **S2**)  Supplemental Table 1B

Paper: PMC8463696
